Paper: PMC4941285
Gene lists read by software from the paper's tables and supplementary files (Rummagene). Names were converted to human gene symbols, whatever the organism studied; row order is not kept.

Column: oncotarget-07-15901-s002.xlsx-Supplementary_Table_1-Supplementary_Table_1_Epithelial-mesenchymal_transition_EMT_-associated_gene_list
Caption: used [49, 50]. Briefly, the 75 gene expression data in the training set (GSE35640, **Supplementary Table 1**)
Genes (75): SH3YL1 TMEM45B KLC3 CDH1 SHROOM3 GALNT5 PRSS8 ZEB1 ANTXR2 SCNN1A EPCAM ANKRD22 EPPK1 XXYLT1 MAPK13 SSH3 ADGRF1 MIDEAS FN1 CARD6 PATJ MUC1 EPB41L5 ST14 PRSS22 KRT19 MPZL2 HNMT CDC50B F11R ESRP1 TMEM125 BSPRY RBPMS ELMO3 TACSTD2 TSKU EPN3 GALNT3 LIX1L CLDN7 MMP2 ADGRG1 AXL KRTCAP3 CLDN4 KDF1 ERBB3 STAP2 EPHA1 TMC4 TNFRSF21 NRP1 TGFBI C1orf116 RAB25 CRB3 PPARG DSP ENPP5 SPINT2 CDS1 CDH3 FXYD3 AP1M2 MAL2 ITGB6 SERINC2 GRHL1 EVPL VIM MPP7 PRR5 TJP3 S100A14
